Paper: PMC10733924
Source: Rummagene, which extracts columns of genes from supplementary tables. Genes are given as human symbols even where the study used another organism, and not in the table's order.

Column: Supplementary_material-Suppl.2-s2.xlsx-Supplementary_table_1-Unnamed_4
Genes (158): ABCC8, ACSBG1, ACTMAP, ADAR, ADGRG1, AHSA1, AK7, ANK2, ARPP21, ASAH2, ASXL3, AVL9, BEND2, C10orf53, C3orf62, CD36, CDC27, CDC42BPB, CDH8, COX6C, CRYZ, CSMD1, CYP4B1, DDX27, DGAT2, DGKI, DIAPH1, DISP1, DLGAP2, DNAI3, EGR1, ESPNL, EVA1C, FCHO1, FERD3L, FLVCR1, FZD10, GASK1A, GCGR, H3C2, HAND1, HAPLN3, HCN4, HECW2, HIP1R, HIVEP3, HLA-DQA1, HR, HRC, HS3ST5, HYDIN, ICAM1, IFI16, IGSF3, INPP5E, ITGA4, ITGAM, KBTBD3, KCNC1, KCNK13, KRTAP1-3, KRTAP5-11, KRTAP5-8, KRTAP9-3, LAG3, LMTK3, LRRC8E, LRTM3, LSM14A, MAGI1, MAP4, MED12, MMACHC, MMP28, MYO1C, NCAM1, NEDD4, NHLRC4, NRBF2, NRDC, NRIP1, NRN1L, NRP2, NUP160, NUP210, NWD2, OR2A25, OR7G2, OTOL1, PCDHA1, PCLAF, PCNX2, PDE6B, PGAP6, PLA2G4F, PPFIA1, PPP2R2C, PRKCA, PRKN, PROB1, PROM2, PRPF19, PRPF40A, RAG1, RAI14, RNF111, ROCK1, RRP12, RXFP3, SCARA5, SEC16A, SERPINH1, SH3PXD2A, SLC2A5, SPATA2, STARD8, STK36, SYT3, TBC1D24, TBXAS1, THSD4, TIGD7, TNXB, TOP2B, TOX2, TRAF7, TRIM43B, TRIO, UBR3, UNC45A, USP34, VTN, VWA7, WDR24, WDR87, XRN2, YIPF2, ZAN, ZC3H18, ZDHHC18, ZFHX3, ZMYND15, ZNF347, ZNF446, ZNF486, ZNF513, ZNF519, ZNF567, ZNF569, ZNF624, ZNF680, ZNF709, ZNF717, ZNF729, ZNF79, ZNF91, ZSCAN1, ZSCAN10
